Paper: PMC11873614
Source: Rummagene, which extracts columns of genes from supplementary tables. Genes are given as human symbols even where the study used another organism, and not in the table's order.

Column: mmc5.xlsx-Sheet1-TargetGene_GeneSymbol
Genes (2236): A1CF, AADAT, AARD, ABAT, ABCA13, ABCA6, ABCB11, ABCC2, ABCC6, ABCD3, ABCG5, ABCG8, ABHD12, ABHD14B, ABHD3, ABHD4, ABI2, ABLIM1, ABLIM3, ACAA2, ACAD11, ACAD8, ACADM, ACAP3, ACAT1, ACAT2, ACBD5, ACCS, ACE, ACER2, ACKR2, ACKR4, ACKR5, ACOT12, ACOT13, ACOT4, ACOX1, ACSBG1, ACSL1, ACSM1, ACSS2, ACSS3, ACTA1, ACTG1, ACVR1, ACY1, ACYP1, ADAM12, ADAM15, ADAM23, ADAMDEC1, ADAMTS1, ADAMTS13, ADAMTS15, ADAMTS4, ADAMTS5, ADAMTS7, ADAMTS9, ADAMTSL2, ADARB1, ADCY3, ADCY5, ADCY6, ADCYAP1R1, ADD1, ADD3, ADGB, ADH4, ADH5, ADHFE1, ADI1, ADK, ADORA3, ADRA1A, ADTRP, AEBP1, AFAP1L1, AFF3, AFMID, AGMAT, AGMO, AGPAT2, AGPAT4, AGXT, AGXT2, AHSG, AIF1L, AIFM2, AK1, AK3, AK4, AKAP1, AKR1D1, ALB, ALDH1A1, ALDH1B1, ALDH1L1, ALDH4A1, ALDH5A1, ALDH6A1, ALDH7A1, ALDH8A1, ALDOB, ALKBH7, ALOX15, ALPK2, AMDHD1, AMIGO1, AMIGO2, AMIGO3, AMN1, AMOTL1, ANG, ANGEL1, ANGPT2, ANGPTL2, ANGPTL3, ANGPTL7, ANKIB1, ANKRD10, ANKRD26, ANKRD29, ANKRD49, ANKRD66, ANKS4B, ANKS6, ANO10, ANXA1, AP2A1, AP2M1, AP3M1, AP3M2, APBB1, APCDD1, APH1A, APOA1, APOA2, APOA5, APOB, APOC2, APOC3, APOC4, APOF, APOLD1, APOM, APOO, AQP1, AQP11, AQP8, AQP9, ARAP3, ARFGAP3, ARG1, ARHGAP1, ARHGAP22, ARHGAP23, ARHGAP31, ARHGAP32, ARHGAP33, ARHGAP42, ARHGAP44, ARHGAP5, ARHGAP6, ARHGEF15, ARHGEF17, ARHGEF26, ARHGEF39, ARHGEF40, ARHGEF7, ARID5A, ARL11, ARL2, ARL2BP, ARL5A, ARMC3, ARMC7, ARMCX6, ARNT2, ARRB1, ART3, ART4, ASB4, ASF1B, ASGR2, ASL, ASPA, ASPNAT, ASS1, ATAD5, ATF3, ATF5, ATG10, ATG4C, ATL1, ATN1, ATP4A, ATP5F1E, ATP5MC1, ATP5MK, ATP5PB, ATP6V0A1, ATP6V0E2, ATP8A2, ATP8B2, ATP9A, ATRIP, ATXN7L2, AUTS2, AVPR1A, B3GALT4, B3GALT6, B3GNT2, B3GNT6, B4GALT2, B4GALT7, BABAM2, BACE2, BAG3, BAHD1, BAIAP2L1, BAMBI, BANF1, BATF2, BBOX1, BCAM, BCAR1, BCAS3, BCHE, BCKDHB, BCKDK, BCL2L1, BCL6B, BCL9L, BCO2, BDH1, BDH2, BEST1, BET1, BFSP1, BGN, BHLHE41, BHMT2, BICC1, BLK, BLNK, BMF, BMP5, BMP6, BMPER, BNIP3, BOK, BOLA1, BOLA3, BPHL, BRCA1, BRCC3, BRIP1, BTBD19, BTBD2, C1QTNF1, C1QTNF6, C1RL, C2CD2L, C4B, C6, C8A, C9, CAB39L, CABP4, CACHD1, CACNB3, CACNG8, CADM3, CALCA, CALCOCO1, CALD1, CALHM5, CALN1, CAMK1, CAMK2N2, CAMP, CAMTA1, CAPG, CAPN5, CAPN6, CAPNS1, CARD10, CASKIN2, CASTOR1, CAT, CAV1, CAVIN1, CAVIN3, CBLL1, CBS, CBX6, CCBE1, CCDC141, CCDC18, CCDC25, CCDC30, CCDC69, CCDC8, CCDC82, CCDC85B, CCDC92, CCL22, CCL5, CCL8, CCM2L, CCN1, CCN2, CCN4, CCNA2, CCNB1, CCNF, CCNJL, CCNT1, CCR5, CCR7, CCS, CCSER1, CD151, CD160, CD177, CD200, CD226, CD248, CD300LG, CD302, CD34, CD36, CD3E, CD5, CD6, CD63, CD79A, CD93, CD99L2, CDC25C, CDC42EP1, CDC42EP2, CDC42EP4, CDC50B, CDCA2, CDCP1, CDH13, CDH2, CDH4, CDH5, CDK2AP1, CDKL1, CDKN1A, CDKN1C, CDO1, CDON, CDR2L, CDS2, CEBPE, CELA1, CELA3B, CEMIP2, CENPB, CENPF, CENPI, CENPM, CEP128, CEP55, CERKL, CERS5, CFB, CFHR3, CFI, CGN, CHCHD10, CHCHD2, CHDH, CHIC1, CHMP4C, CHRM3, CHST12, CHST13, CHST14, CHST2, CHST7, CHST8, CHTF8, CHUK, CHURC1, CIDEC, CILK1, CIRBP, CISD1, CISH, CIZ1, CKAP2, CKS1B, CKS2, CLDN1, CLDN15, CLEC14A, CLEC1A, CLEC9A, CLIC4, CLIP2, CLMN, CLMP, CLP1, CLPS, CLPX, CLSPN, CLYBL, CMC1, CMTM3, CNGB1, CNKSR1, CNKSR3, CNNM2, CNOT12, CNR2, CNRIP1, COBL, COBLL1, COL12A1, COL13A1, COL14A1, COL17A1, COL18A1, COL4A1, COL4A2, COL4A4, COL5A2, COL5A3, COL6A1, COL8A1, COL9A3, COLEC10, COLEC11, COLEC12, COMMD3, COMMD6, COMT, COPS2, COQ8A, COQ9, CORO1C, CORO2B, COTL1, COX7A1, COX7B, COXFA4, CPA1, CPA2, CPB2, CPE, CPED1, CPN1, CPN2, CPNE2, CPOX, CPS1, CPT1C, CR2, CRB3, CRCP, CREB3L1, CREB3L3, CRMP1, CROT, CRP, CRTAP, CRTC1, CRTC2, CRYBG2, CRYZ, CSF1, CSGALNACT1, CSNK1G2, CSPG5, CSRNP1, CSRNP2, CSRP1, CST7, CTDNEP1, CTDSP2, CTH, CTIF, CTLA4, CTRL, CTSK, CTTNBP2NL, CTU1, CUEDC1, CUX2, CX3CL1, CX3CR1, CXADR, CXCL10, CXCL12, CXCL13, CXCR2, CXCR5, CXXC1, CYB561, CYB561D1, CYB5A, CYB5B, CYBRD1, CYP1A1, CYP1A2, CYP1B1, CYP26B1, CYP2S1, CYP39A1, CYP7B1, CYP8B1, CYSLTR1, CYTH3, CYYR1, DAB2IP, DACT3, DAPK2, DBN1, DBP, DBT, DCLK2, DCN, DCT, DCTN1, DDA1, DDAH1, DDAH2, DDO, DECR1, DEGS1, DENND3, DEPDC7, DEPTOR, DERL3, DFFB, DGAT2, DGKE, DHCR24, DHFR, DHRS4, DHRS9, DHTKD1, DIO1, DIXDC1, DKC1, DLC1, DLD, DLG3, DLG4, DLG5, DLGAP4, DLGAP5, DLL1, DLL4, DMAC2L, DMBT1, DMGDH, DMTN, DMWD, DNAJC19, DNAJC22, DNAJC27, DNAJC5, DNASE1L3, DNASE2B, DNM3, DNPH1, DNTTIP1, DPAGT1, DPEP2, DPF2, DPYD, DQX1, DRD1, DSC2, DSCAML1, DSG2, DTHD1, DUOX2, DUS4L, DUSP14, DUSP3, DUSP8, DYNC2LI1, DYRK3, DZIP3, E2F7, E2F8, EBF4, EBPL, ECHDC1, ECHDC2, ECHDC3, ECHS1, ECI1, EDIL3, EDN1, EDNRA, EEF1E1, EEF1G, EEIG1, EFEMP2, EFNA1, EFNA2, EFNB1, EFNB2, EFNB3, EFR3B, EGFR, EGLN3, EHD2, EHF, EHHADH, EID1, EID2, EIF3F, ELANE, ELK3, ELMO3, ELMOD3, ELN, ELOVL2, ELOVL3, ELOVL6, EMCN, EMILIN1, EML1, EMP1, EMP2, ENDOU, ENPP2, ENPP6, ENTREP1, EOMES, EPB41L4A, EPB41L4B, EPB41L5, EPHA2, EPHB4, EPHX2, EPN2, EPOR, EPS8L2, ERBB2, ERBB3, ERC2, ERFE, ERI2, ERMAP, ERRFI1, ESCO2, ESD, ESM1, ESPNL, ESR1, ESRP2, ESS2, ETFA, ETFBKMT, ETFDH, ETFRF1, ETNK2, ETNPPL, ETS2, EVA1A, EVA1C, EVC2, EVI2B, EVI5L, EXO1, EXPH5, EXT2, F10, F11, F13A1, F2, F2RL2, F3, F7, F9, FABP2, FADS3, FAH, FAHD1, FAM131A, FAM131C, FAM13A, FAM162A, FAM168B, FAM171A1, FAM174B, FAM185A, FAM20A, FAM20C, FAM217B, FAM219A, FAM3B, FAM81A, FAM89A, FAM89B, FANCA, FASTKD1, FAT1, FAT4, FBLN2, FBLN5, FBLN7, FBN1, FBXL22, FBXL7, FBXO44, FBXO47, FCER1A, FCGR2B, FCGRT, FCHSD1, FCRLA, FCRLB, FDX1, FETUB, FFAR4, FGB, FGD1, FGD5, FGF1, FGF17, FGF21, FGFBP3, FGFR1, FGFR2, FGFR3, FGG, FGL1, FGL2, FHIP1A, FHL3, FKBP1A, FKBP9, FLRT2, FLYWCH1, FMNL3, FMO2, FMO5, FMOD, FN1, FNDC4, FNDC8, FOXA1, FOXA2, FOXA3, FOXC1, FOXQ1, FOXRED2, FPGS, FRA10AC1, FRAT2, FSCN1, FSCN3, FST, FSTL1, FUOM, FXYD1, FXYD3, FXYD5, FZD6, G0S2, G6PC1, GABBR2, GADD45GIP1, GALE, GALM, GALNT15, GAN, GAREM1, GARNL3, GAS2, GAS2L1, GAS6, GASK1A, GATA2, GBE1, GC, GCAT, GCC1, GCHFR, GCK, GCLM, GCN1, GCSAM, GDA, GDF10, GDF15, GDF2, GDF6, GDPD1, GEMIN2, GEMIN6, GEMIN8, GEN1, GET1, GET4, GFAP, GFER, GFRA1, GGA2, GGACT, GHR, GIGYF1, GIMAP7, GINS1, GIPC2, GIPC3, GJA4, GJA5, GJB1, GJB2, GK, GLIS2, GLMN, GLO1, GLS2, GLTPD2, GLUD1, GLYAT, GLYCTK, GMNN, GMPR, GNA11, GNA12, GNAO1, GNB4, GNB5, GNPNAT1, GOLT1A, GOT1, GOT2, GP2, GPATCH4, GPATCH8, GPC3, GPC4, GPD1, GPHN, GPIHBP1, GPLD1, GPM6A, GPNMB, GPR137B, GPR137C, GPR143, GPR146, GPR183, GPR63, GPR68, GPRASP3, GPRC5B, GPRIN3, GPSM1, GPSM2, GPT, GPT2, GPX3, GPX7, GRAMD1B, GRAMD1C, GRB10, GREM2, GRHPR, GRIN2B, GRIN2D, GRPEL1, GRTP1, GSTA3, GSTK1, GSTM4, GSTT1, GSTT2, GSTZ1, GUCY1A1, GUCY1A2, GUCY1B1, GUF1, GYS2, GZMB, H2AC11, H2AC6, H2BC11, H3C4, H3C6, HAAO, HABP2, HADH, HAGH, HAL, HAND2, HAO1, HAPLN4, HARBI1, HAVCR1, HCFC1R1, HCN2, HDAC11, HDAC5, HDGFL2, HDGFL3, HDHD3, HDX, HEBP1, HECW2, HEG1, HELLS, HELZ, HEPH, HEXB, HEXD, HEY1, HEYL, HGFAC, HHAT, HHIP, HIBADH, HIBCH, HID1, HINT3, HIRIP3, HJV, HK1, HKDC1, HLF, HLX, HMGA1, HMGCS1, HMGCS2, HNF1A, HNF4A, HNF4G, HNMT, HNRNPD, HOGA1, HOMER2, HOMER3, HOOK1, HOPX, HOXA1, HOXA2, HOXA3, HOXA4, HOXA5, HOXB2, HOXB3, HOXB5, HOXB7, HPD, HPN, HPSE, HPSE2, HR, HRCT1, HRH1, HS1BP3, HSD11B1, HSD17B13, HSD17B7, HSDL1, HSP90B1, HSPA1L, HSPA9, HSPB8, HSPBAP1, HSPG2, HTR7, HTRA1, HVCN1, HYAL2, HYDIN, IAH1, ICA1, IDI1, IDO2, IFITM1, IFT122, IGF1R, IGF2BP3, IGFBP1, IGFBP2, IGFBP3, IGFBP5, IGFBP7, IGSF11, IGSF3, IGSF5, IL12A, IL16, IL17RD, IL1B, IL1R1, IL1RAP, IL20RB, IL33R, IL5RA, IL6, ILDR2, IMMP2L, IMPDH1, INHBB, INHBC, INHBE, INPP5A, INPP5K, INSC, INSIG2, IQCE, IQGAP3, IRF6, IRS1, ISLR2, ISOC1, ITGA3, ITGA5, ITGA6, ITGA7, ITGB3, ITIH1, ITIH3, ITM2A, ITPKB, IVD, JAKMIP1, JAM3, JMJD8, KAZN, KBTBD11, KCNA2, KCNC1, KCNC3, KCND1, KCNE3, KCNIP3, KCNJ8, KCNJ9, KCNK1, KCNK12, KCNN2, KCNS3, KCTD10, KCTD11, KCTD15, KCTD17, KCTD19, KCTD20, KDELR1, KDELR2, KHDRBS3, KIF11, KIF14, KIF15, KIF18B, KIF20A, KIF21A, KIF26A, KIF3A, KLF11, KLF12, KLF15, KLF16, KLHDC7A, KLHL35, KLHL36, KLKB1, KNG1, KNL1, KNTC1, KRT19, KRT222, KRT80, KSR1, KTI12, KYAT1, KYAT3, KYNU, L2HGDH, L3HYPDH, LACTB2, LAMA4, LAMA5, LAMB2, LAMC1, LAMC2, LAMC3, LAP3, LAPTM4B, LAPTM5, LARP1B, LARS2, LAYN, LCN2, LDB1, LDB2, LDHA, LDHB, LDHD, LDLRAD4, LDLRAP1, LEAP2, LEF1, LENG1, LETM2, LGALS3BP, LGR4, LHPP, LHX2, LIG4, LIMCH1, LIMK1, LIMK2, LIN7A, LIPC, LIPG, LIX1, LIX1L, LMF2, LMTK3, LONP2, LOXL1, LOXL2, LPP, LRAT, LRIT1, LRP2, LRRC10B, LRRC3, LRRC32, LRRC8A, LRRC8C, LRRN4, LSM6, LSS, LTA, LTBP2, LTBP4, LTBR, LTF, LUM, LURAP1L, LY75, LYNX1, LYPLA1, LYPLAL1, LYSMD1, LYVE1, LZTS1, LZTS2, MACROD1, MAGED1, MAGED2, MAGEE1, MAGIX, MAGT1, MAL, MAL2, MAMLD1, MAMSTR, MANBAL, MANSC1, MAOA, MAOB, MAP3K11, MAP3K13, MAPK11, MAPK15, MAPK4, MARCO, MARK4, MARVELD1, MASP2, MAT1A, MAX, MB21D2, MBL2, MBLAC2, MBOAT1, MCAM, MCCC2, MCEE, MCRS1, MCUB, MDFI, MDGA1, MDH1, MDK, ME1, MECOM, MECR, MEF2D, MEGF8, MEN1, MEPCE, MEST, MET, MFAP3L, MFGE8, MFNG, MFSD6, MGAT3, MGAT4B, MGAT5, MGLL, MGP, MGST1, MIA2, MICAL3, MID1, MIMS1, MINDY1, MINDY4, MIPEP, MISP, MIX23, MKI67, MLLT1, MLLT6, MLPH, MLXIPL, MMAA, MMD2, MME, MMP13, MMP14, MMP28, MMP8, MMRN2, MMUT, MN1, MOB3B, MOCOS, MOCS2, MOGAT2, MORC4, MORN4, MPC1, MPC2, MPHOSPH6, MPHOSPH9, MPO, MPP2, MPP3, MPV17L, MPZL2, MRAS, MREG, MRPL13, MRPL14, MRPL15, MRPL16, MRPL20, MRPL22, MRPL35, MRPL42, MRPL50, MRPL53, MRPS34, MS4A1, MS4A2, MSANTD1, MSANTD3, MSH5, MSMP, MSRA, MTBP, MTHFD1, MTHFD1L, MTSS2, MTTP, MTX2, MUC13, MUC2, MUSTN1, MXRA7, MXRA8, MYC, MYLIP, MYO1B, MYO1C, MYRIP, N4BP3, NAAA, NADK2, NAGLU, NANOS1, NANOS2, NAT2, NAV1, NAV2, NBEA, NBL1, NCAPD2, NCAPG, NCDN, NCKAP5L, NCSTN, NDOR1, NDRG1, NDRG2, NDUFA1, NDUFA2, NDUFA5, NDUFB3, NDUFB6, NDUFS4, NDUFS5, NDUFS6, NDUFV2, NECAB1, NEIL3, NEK4, NEURL1B, NEXN, NFATC4, NGB, NGEF, NGFR, NHERF2, NHSL1, NIBAN2, NID1, NIPAL1, NIPSNAP1, NIPSNAP3B, NKD1, NLGN2, NLRP6, NMB, NMNAT2, NNMT, NOTCH1, NOVA2, NPAS2, NPDC1, NPNT, NPR1, NPTXR, NR1D1, NR1H4, NR1I3, NRARP, NRG1, NRM, NRN1, NRP2, NRXN1, NRXN2, NSG1, NSG2, NSUN7, NTF3, NTN4, NTNG2, NTRK3, NUCB1, NUCKS1, NUDCD3, NUDT12, NUDT2, NUDT4, NUDT7, NUF2, NUMBL, NXN, NXT2, NYNRIN, OAF, OAT, OAZ2, OBSL1, OCIAD2, ODAD3, OGDHL, OIT3, OLFM4, OLFML1, OLFML3, ONECUT1, ONECUT2, ORM1, ORM2, OSBPL1A, OSBPL5, OSBPL7, OSGEPL1, OSGIN1, OTC, OXSM, PACSIN1, PACSIN3, PAFAH2, PAH, PAK6, PALLD, PAM, PAMR1, PANK1, PAPSS2, PAQR4, PAQR7, PARD3, PARS2, PARVB, PATJ, PAWR, PBK, PCBD1, PCBD2, PCBP3, PCCA, PCDH12, PCDH17, PCDH18, PCDHB12, PCDHB13, PCDHGA10, PCDHGA11, PCDHGA2, PCDHGA3, PCDHGA5, PCDHGA6, PCDHGA8, PCDHGB1, PCDHGB2, PCDHGB6, PCDHGB7, PCDHGC3, PCED1B, PCGF2, PCIF1, PCK1, PCNX1, PCOLCE, PCSK5, PCTP, PCYOX1L, PCYT2, PDE10A, PDE2A, PDE6H, PDGFRA, PDK4, PDLIM3, PDLIM7, PDPN, PDZK1, PEAR1, PECR, PEG10, PEG3, PELO, PEMT, PER1, PER2, PER3, PERP, PET117, PEX11A, PEX7, PFKFB1, PGAP4, PGLYRP2, PGM2, PGM5, PGRMC1, PHF13, PHYH, PIEZO1, PIGR, PIK3C2B, PIK3IP1, PIK3R3, PIMREG, PIN4, PINX1, PIP5K1A, PIPOX, PIR, PITPNM2, PKHD1, PKLR, PKNOX2, PKP2, PLA1A, PLAGL1, PLAU, PLAUR, PLCD1, PLCD3, PLCG1, PLCXD2, PLEKHA6, PLEKHA7, PLEKHB1, PLEKHG2, PLEKHG5, PLEKHH1, PLG, PLIN5, PLK2, PLLP, PLOD1, PLP2, PLPP3, PLSCR4, PLVAP, PLXDC1, PLXNA2, PLXNA4, PLXND1, PM20D2, PMEPA1, PNLIP, PNO1, PNPLA6, PNPO, PODN, PODXL, POFUT3, POGZ, POLDIP3, POLR3G, POMGNT1, POMGNT2, PON1, PON3, POSTN, POU2AF1, POU3F1, POU6F1, PPA1, PPARA, PPARGC1A, PPIC, PPIP5K2, PPM1F, PPM1G, PPM1J, PPM1K, PPM1N, PPP1R13B, PPP1R13L, PPP1R16B, PPP1R3B, PPP1R3C, PPP2R5B, PPWD1, PRC1, PRDM11, PRDM6, PRDX1, PRDX3, PREPL, PRG4, PRICKLE1, PRIM1, PRKAA2, PRKAB1, PRKCG, PRKCH, PRLR, PROB1, PROC, PRODH, PROSER1, PROSER2, PROX1, PRPH, PRR11, PRR16, PRRG1, PRX, PSIP1, PSMA1, PSMF1, PSTPIP2, PTER, PTGFRN, PTGR2, PTGS2, PTK7, PTMS, PTOV1, PTPN14, PTPN3, PTPRD, PTRH2, PURG, PUS7, PUS7L, PXDN, QDPR, QPRT, R3HCC1, RAB11FIP3, RAB11FIP5, RAB35, RAB3A, RAB3B, RAB3IL1, RAB6B, RAC3, RACK1, RAD51AP1, RAD51B, RAD54L, RAI14, RALB, RAMP2, RANBP17, RAPGEF1, RAPGEF3, RAPGEF4, RARG, RASAL1, RASD1, RASSF6, RASSF7, RAVER1, RBAK, RBFOX2, RBFOX3, RBM15B, RBM22, RBMS2, RBP4, RBPMS, RBPMS2, RCAN2, RCL1, RCN3, RCOR2, RDH16, RDH5, RDX, REC8, REEP6, RELA, RELB, RELL2, REM2, RENBP, REP15, REPS2, RERG, RGMA, RGN, RGS12, RGS5, RHBDL3, RHOC, RHOU, RIC3, RIDA, RILPL1, RIMBP3, RIPOR1, RIPOR3, RIPPLY3, RLF, RNASE1, RNASE4, RNASEK, RND2, RNF122, RNF125, RNF146, RNF152, RNF157, RNF186, RNF222, ROBO1, ROBO4, RORC, RPL14, RPL28, RPP30, RPS27L, RPS6KA2, RPS6KB2, RPSA, RPUSD1, RRAGD, RRP12, RSPO1, RSPO3, RTN4RL2, RUNX2, RUSC1, RWDD2A, RXRG, S100A16, S100A8, S100A9, S1PR1, SAA2, SAA4, SACK1G, SACS, SALL1, SAMD12, SAMD3, SARDH, SASS6, SBK1, SC5D, SCAF1, SCAMP4, SCAMP5, SCARA3, SCCPDH, SCFD1, SCHIP1, SCN1B, SCN4A, SCRN2, SCRN3, SCRT1, SDC1, SDC2, SDCBP2, SDK1, SDR39U1, SDSL, SEC14L2, SEC14L4, SEC16B, SEC24A, SEL1L3, SELE, SELENBP1, SELENOM, SELENON, SELENOP, SELP, SEMA3C, SEMA3F, SEMA4G, SEMA5B, SEMA6A, SEMA6B, SENP8, SEPHS2, SEPSECS, SERF2, SERINC5, SERPINA12, SERPINA7, SERPINB10, SERPINB2, SERPINB7, SERPINC1, SERPINE1, SERPINE2, SERPINF2, SERPING1, SERPINH1, SERTAD1, SETD1A, SF3B4, SFN, SFT2D3, SFXN3, SGCE, SGK1, SGK2, SGMS1, SGMS2, SGSH, SH2D4A, SH3PXD2B, SH3TC2, SHANK3, SHE, SHISA5, SHISA9, SHMT1, SHMT2, SHPK, SHROOM1, SHROOM3, SHROOM4, SIK1, SIRT3, SKA1, SKI, SKIC8, SLAMF9, SLC10A1, SLC10A2, SLC10A6, SLC12A4, SLC12A5, SLC12A8, SLC16A12, SLC16A13, SLC16A2, SLC17A1, SLC17A2, SLC17A4, SLC17A8, SLC18B1, SLC1A2, SLC22A7, SLC23A1, SLC24A5, SLC25A1, SLC25A10, SLC25A13, SLC25A15, SLC25A16, SLC25A21, SLC25A22, SLC25A23, SLC25A29, SLC25A35, SLC25A42, SLC25A47, SLC26A6, SLC27A2, SLC27A5, SLC27A6, SLC30A10, SLC30A6, SLC35E1, SLC35E4, SLC35F2, SLC36A4, SLC37A4, SLC38A4, SLC38A7, SLC39A4, SLC39A7, SLC3A1, SLC43A2, SLC43A3, SLC44A2, SLC47A1, SLC4A4, SLC50A1, SLC52A2, SLC52A3, SLC5A6, SLC61A1, SLC6A12, SLC6A13, SLC6A8, SLC7A2, SLC7A5, SLC9A1, SLCO2A1, SLX1B, SMAD6, SMAD9, SMAGP, SMAP2, SMARCD1, SMC1B, SMC2, SMIM11, SMIM22, SMO, SMOC1, SMTN, SMTNL2, SNAI1, SNAPC5, SNCAIP, SNTG2, SNX12, SNX21, SNX33, SOCS3, SOD3, SORBS2, SORBS3, SORD, SORT1, SOX12, SOX13, SOX17, SOX18, SOX4, SOX6, SOX7, SP2, SPARC, SPARCL1, SPATS2, SPC24, SPHK1, SPIB, SPIRE2, SPN, SPNS2, SPOCK2, SPON2, SPP2, SPR, SPRED3, SPRYD4, SPSB1, SPSB4, SPTBN1, SQLE, SRCIN1, SRD5A1, SRGAP1, SRMS, SRR, SSC5D, SSH3, SSPN, ST3GAL2, ST3GAL4, ST6GALNAC3, ST8SIA6, STAC2, STAC3, STARD10, STC1, STEAP2, STEAP4, STIL, STIM1, STK25, STOX1, STOX2, STX1B, STXBP1, STXBP6, SUCLA2, SUCLG1, SUCLG2, SUCNR1, SULT1B1, SUMF2, SUMO2, SUOX, SUSD1, SVIP, SYCN, SYDE1, SYDE2, SYNE4, SYNGR1, SYNJ2, SYNJ2BP, SYNPO, SYT12, SYT15, SYT7, SYT9, SYTL2, SYTL4, SYTL5, TACC2, TAF8, TAFA2, TAGLN, TAGLN3, TAL1, TANC1, TAOK1, TARS1, TARS3, TAS1R3, TAT, TBC1D22B, TBC1D25, TBC1D32, TBC1D9B, TBX2, TBX3, TC2N, TCEA2, TCEA3, TCEAL1, TCF23, TCF7, TCF7L1, TCHP, TCN2, TCP11L2, TCTN1, TCTN2, TDO2, TDRP, TEAD1, TEAD2, TECPR1, TEF, TENM3, TERF2, TFB1M, TFF3, TFPI2, TFR2, TGDS, TGFB1, TGFB1I1, TGFB2, TGFB3, TGFBR3, TGIF2, THAP2, THBD, THEM4, THNSL1, THNSL2, THPO, THRA, THRB, THRSP, THSD4, THSD7A, THY1, THYN1, TIE1, TIMCC, TIMELESS, TIMM8B, TIMM9, TIMP1, TIMP2, TIMP3, TLCD1, TLCD3A, TLCD4, TLR5, TLR8, TM4SF1, TM4SF4, TM6SF2, TMA7, TMBIM1, TMCC2, TMED3, TMEM101, TMEM106A, TMEM119, TMEM132E, TMEM138, TMEM151A, TMEM151B, TMEM156, TMEM163, TMEM18, TMEM185B, TMEM192, TMEM200B, TMEM204, TMEM222, TMEM229A, TMEM256, TMEM35A, TMEM44, TMEM63A, TMEM63B, TMEM70, TMEM8B, TMEM9, TMEM98, TMIE, TMPRSS6, TMT1B, TMTC2, TNFAIP1, TNFRSF11B, TNFRSF13C, TNFRSF4, TNFRSF9, TNFSF11, TNFSF8, TNIK, TNIP1, TNNI1, TNPO2, TNS1, TOLLIP, TOM1L1, TOX2, TPCN1, TPI1, TPMT, TPPP, TRABD2B, TRAF3IP2, TREM2, TRIM3, TRIM47, TRIM71, TRIM72, TRIP10, TRMT5, TRPC6, TRPM4, TSEN15, TSEN2, TSN, TSPAN18, TSPAN3, TSPAN4, TSPAN5, TSPAN7, TSPAN9, TSSK6, TST, TSTD1, TTC36, TTC39C, TTC7B, TTK, TTLL7, TTPA, TTR, TUBA1A, TUBA8, TUBB3, TUBB4A, TUBE1, TUBGCP4, TULP3, TXK, TXLNG, TYRO3, UBASH3A, UBE2V1, UBE2V2, UBTD2, UCHL5, UGDH, UGP2, UGT1A1, UGT1A5, UGT1A9, UGT3A1, UGT3A2, UMODL1, UNC45B, UNC5A, UNC5B, UNK, UPB1, UPP1, UPP2, UQCRB, UQCRH, UQCRQ, URGCP, URM1, USH1G, USP20, VAMP2, VAMP5, VAMP7, VAMP8, VANGL1, VANGL2, VASH1, VASH2, VAT1, VCAN, VDAC3, VEGFB, VEGFC, VIM, VKORC1, VLDLR, VMO1, VNN1, VPS37D, VPS72, VSIG10, VSTM4, VSTM5, VTN, VWCE, WBP2, WDR35, WDR76, WFDC1, WNT2, WNT2B, WNT9B, WSCD1, WT1, XCR1, XKR6, XKR8, XPC, XRCC1, XRCC5, XYLB, XYLT1, YIF1B, YIPF3, YPEL1, ZBED3, ZBTB37, ZBTB42, ZBTB46, ZBTB49, ZBTB8A, ZC3HAV1L, ZCCHC14, ZDHHC1, ZDHHC16, ZDHHC18, ZDHHC4, ZDHHC8, ZFAND4, ZFHX4, ZFP2, ZFP36, ZFP41, ZFPM1, ZFPM2, ZG16, ZHX3, ZIK1, ZMIZ2, ZMYND15, ZNRF1, ZSWIM5, ZWILCH, ZYG11A

Column: mmc6.xlsx-Sheet1-TargetGene_GeneSymbol
Genes (41): ABI2, ACKR4, CACHD1, CDS2, CHST12, CYTH3, EDN1, EFNA2, ELK3, EML1, FAT4, FMO2, GARNL3, GATA2, GEMIN8, GNB4, GPR183, HDGFL3, HOXA4, KCTD10, KDELR1, KHDRBS3, KTI12, LDLRAD4, LIMCH1, MCUB, NSG2, OAZ2, PRICKLE1, RGMA, RIPPLY3, SH3TC2, SOX17, SOX7, TCP11L2, TNFSF11, TSPAN3, VEGFC, VIM, ZC3HAV1L, ZFP36
